Paper: PMC3638713 (part 25 of 31)
Gene lists read by software from the paper's tables and supplementary files (Rummagene). Names were converted to human gene symbols, whatever the organism studied; row order is not kept.

Column: OTT-6-447-S4.xml.xls-t-test_p-value_threshold_0_05-Unnamed_82
Caption: Health. The fold changes of genes that were upregulated in cancer are also reported (**Supplementary Table 4**)  The fold change of genes that were upregulated in cancer
Genes (940): MAT2A, SHANK2, CHST12, OGFR, NDUFV1, ABHD6, ACTL7A, GPR12, DCAF11, LETM1, AGPAT2, GSS, CCND2, THOC6, FAU, PIH1D1, LRRC20, CHD3, MED25, CD74, HOXB8, SFRP1, SQLE, CXXC1, RREB1, NFE2, SYDE1, H4C14, TRAPPC6A, GLG1, GDPD2, APLNR, UFSP2, SETD5, ZFHX3, STAT5A, TOB2, ERAL1, BLVRA, HAAO, IMP3, PSMD3, CX3CR1, ATP5MC2, POGLUT2, CCDC22, FBXL6, PAK4, BMP8A, SAMM50, TMBIM1, EID1, MAX, PEPD, MRPS12, USP11, RBM10, HPS1, GOLGA2, ABHD2, WWTR1, NCF4, CDH15, PHACTR4, NIPAL3, RNPEP, HOXA6, EVA1B, GYG2, HOXB7, AKR7A2, EYA3, H1-0, MPL, UBA52, SIGIRR, TMED3, IMPDH2, LAT, PRRC2A, EIF3D, SLC26A1, F12, SIGMAR1, SDHA, PIR, SLX1B, CASC3, ADSL, PTPN1, CDK4, ILKAP, TIMM13, HAUS5, NFIC, FLNA, RPS17, APOBEC3C, RPL3, RPS2, HACD1, MTDH, MYH14, ACY1, ANAPC5, CANX, HDC, AP1B1, PMVK, TPM1, SPNS1, CTDNEP1, TUBA1C, NEU3, GALE, TAGLN2, MRPL41, BSG, SREBF1, DCTN1, ERI3, XRCC3, CCDC51, ZBTB38, PRSS2, VCP, MAP1A, RSAD1, DNPH1, ESYT1, FSCN1, TYK2, TAF6L, MS4A2, RUSF1, VILL, SGSM2, EIF5A, FLAD1, PDE4DIP, MZT2B, PIM1, NOLC1, PSMC5, POLR2E, ARRB2, TRMT1, RPS28, MRPL24, VPS72, RPL8, RPL29, PAK6, EXTL3, YWHAE, BCAP31, GATA2, H4C15, NGRN, GFI1B, LIG3, THRA, TNFRSF25, NAT2, H3-3A, DDX18, FKBP11, CLK2, UBA7, TM7SF3, BRCA2, LATS1, ABCC10, KRT33A, TCHH, CFTR, EIF4G1, STAT3, TAS2R7, FEN1, SYP, LMO2, UPK1B, CELF1, COLGALT2, FAM50A, NSFL1C, SCAMP2, IPO8, ANKLE2, NUDT18, GABRA2, NME1, NDUFB7, EIF3B, CTSA, DICER1, WDTC1, ELL2, ALG3, SF3B2, CAMKK2, SELPLG, NFE2L1, NME2, ADD1, DCLRE1A, EMC1, PPP1R37, ATP5IF1, CCL1, VNN1, CCR7, STYXL1, HBQ1, MED12, RPS10, LRRC41, TCEAL2, WAS, MIF, PPIE, HDLBP, SRI, WSB1, RTN2, CYTH2, CCS, OS9, MPI, MR1, CHTOP, RPS6KB2, SHMT1, MEPCE, GRPR, HOXA10, H2AC25, SLC66A2, MLXIPL, SNRNP70, RPS3, ZFP36L2, PSMF1, POLD2, PITPNA, PSME3, RAB1B, ST13, FZD7, APBA2, CLU, RPS11, PTPRCAP, RPLP1, SLC38A7, RNF8, OGG1, ARHGAP1, ASAH1, SPSB1, AP2M1, RRP7A, INTS1, SMARCA2, RAB3IL1, PRKCSH, PIEZO1, ATF6, EIF2B1, MINPP1, DUOX1, TM9SF4, ELMO2, TPP1, ALOX12B, SERPINF2, LHB, IFITM2, FOXO3, ROS1, ACLY, MRPL16, HSPD1, ARHGAP22, CPSF7, ATP5MF, OGDH, HLA-A, TMEM259, GPR143, MRPS11, GPI, WDR46, LMAN2, EIF3A, UBAP2L, MYC, EIF3G, RAP1GAP, EMP3, GPHRA, PRKG1, SMAD3, SLC5A2, PPIB, ANKRD28, BAHD1, DDX1, CCHCR1, CNTN6, DLC1, CTNNBL1, FOLR1, RABEPK, MYH10, PGD, DLGAP1, HILPDA, FBL, PNN, AHCYL1, NDUFC1, MAN2A2, PRM2, RHOC, HYI, MMP11, FHIP2B, S100A6, SPTLC2, TSPAN2, PATZ1, SLC22A2, STAT5B, TSPO, ETV5, SYNRG, SOD3, CYP4A11, PIGC, SERPING1, IQCE, NDUFC2, LSM2, MRTFA, SEMA3G, SIRT3, BLTP2, ZNF692, PI4K2A, GCNT1, STIP1, RXRA, LMTK1, FES, UROD, TCP11, NT5M, RNF17, JRK, CLCA2, LEPR, TFR2, SENP3, NUP98, MTX2, AK2, TBX2, NAP1L4, TBX1, PELP1, VTI1B, KCNN4, SYNGR2, TUBA1B, YBX1, NSD2, QTRT1, IFITM3, RPS5, SH2B1, STARD8, ACAP1, ABCF3, GAPDH, INTS3, ACYP1, REEP5, TMEM53, ARHGAP33, GCN1, SNRPD2, PTMS, SEMA4F, ACADVL, WDR74, BCL9, SLA, ITSN1, FUT2, NPR3, POLM, NDUFS8, COMMD4, TBCB, MYCT1, THADA, EIF5B, GGTLC2, PTPN6, PAF1, ADD2, TXNIP, SFRP4, SCAMP1, PFDN6, PDGFB, GSE1, CALU, SGSM3, FTH1, DHX16, TAF1C, RUNX1, EDF1, CAMK2G, COX4I1, AFP, LAPTM4B, PLOD1, CDK6, AGER, BRF1, AGAP2, METTL13, C19orf53, TFPT, RECQL4, NAGK, FIS1, MLEC, ELOVL6, ACTN4, HSPB1, NDUFB2, SNRPD3, SDS, SRSF5, TLK1, ECH1, SLX1A, NPEPL1, BAZ1B, GBA1, NOL12, TBC1D13, EWSR1, ORMDL2, ARID1A, PRG2, TCEAL1, DCAF10, TMSB10, PKN1, FKBP1B, ANP32B, STXBP2, ARL4D, WBP4, RNH1, PDZD8, RUVBL1, NFYC, TMEM214, MRFAP1L1, CLN6, GPATCH4, EIF3CL, FOXA1, RAD23A, LARP1, SULT1A4, PTBP1, TMEM160, FOXO3B, HACL2, HPSE2, BCAT2, SNRPB, TENM4, EXOSC4, RMND5B, ZNHIT1, HSBP1, TRIM68, CYB561, HNRNPAB, TAOK3, MYL4, NUP42, FARSA, TEC, RPS27A, CARMIL1, THBS3, CTBP1, HP1BP3, PNPLA6, MPZL1, YBX3, IKBKG, CSRP1, GPLD1, EIF4A1, MFN2, FXN, SLC35B1, NRP2, PILRB, ZNF629, DTNA, ZER1, SERBP1, DESI1, MAL, GPHRB, LYL1, NMT1, IL1B, NSUN5, PAK2, PACRG, LRFN4, PBX1, FXYD5, CPNE1, UBE2L3, PRSS3, VPS45, MRPS34, SNCA, ABCB6, SART3, EMID1, EEF1D, IGHMBP2, PFN1, H1-4, TTC28, SUOX, REX1BD, MINK1, RHOT2, TGFB1, GNAL, HSD17B10, TCF15, VPS28, RPL18, ZSCAN31, ACD, ETFB, DYNLRB1, VAPB, IFNGR1, COL4A3, MRPL28, SLC22A17, IKBKB, IL36R, GYPA, FGF14, LMF2, DCAF15, ILF3, GSTT1, HUWE1, CAVIN2, ARF1, ZSCAN18, SLITRK5, RPL13A, DDX17, NOP2, RBP4, ARMC8, POLR2A, NUP205, NIPA2, PQBP1, RPS9, P2RY1, CD37, KNOP1, ESRP2, NR2F6, AP2B1, TIMP1, CALD1, MAOA, ZNF821, LMNB2, SRRT, PADI4, EDIL3, LSP1, ZMYND8, UBTF, ATP6V0D1, UBE4B, TPI1, PRPF19, SFTPC, ITPA, ARHGDIA, PLEC, HMGA1, DDX11, INPP5D, GPX4, QPCT, RAB13, ANGPT1, TMOD2, CDKL5, HLA-C, CTSE, SMARCA4, OXLD1, ADARB1, OGT, ZNF24, DALRD3, HRG, HOMER3, ICAM3, YIF1A, RPL28, THNSL1, AGRN, TP53I3, IFIT3, DYNC1H1, DKC1, GOLGA8B, DMD, GRAMD2B, PGGHG, MRPS33, SZRD1, TOMM40, MGAT4B, GRWD1, WDR73, RELA, SCRN1, STUB1, RPL13, FAM117A, COQ9, PSMC3, MUC2, RCC1L, RPL18A, NECTIN1, EIF3C, HAGH, GSDMD, LAMA2, RAB40AL, IFIT2, KMT2A, NLK, SLC26A2, LXN, LUC7L, PUS1, TAL1, NR2F2, ADAM15, MRPL9, TRAP1, HNRNPUL1, UPP1, PHB1, CHST3, ARSD, SCG2, LSM4, POLR1G, APOL1, VPS16, B3GAT3, SEC61A1, TGDS, POLR2I, RPL7A, SOX4, CNN2, BICRA, AXIN1, TDO2, BMP1, SMG5, SRRM2, RPL10A, PLK1, ATXN2L, TOP3B, GLP1R, HLA-G, GTF2I, DZIP3, MZT2A, TRO, GAP43, ECPAS, SOX9, CASP10, SULT1A3, EMG1, SRSF2, MAP4, CCR1, PSMD4, CPN2, PSD4, ASPH, NPRL2, YBX2, URI1, G6PC3, PCGF1, PNPO, BBLN, MRPS2, CALR, AMT, SIRT4, CYP11A1, PUM1, KIDINS220, FKBP2, PRSS1, PPP1R10, FTL, AFDN, POLR2D, BOLA2, ATP6V1G2, CCDC28B, ITGA7, CHD4, HEATR6, ZNF79, BRD3OS, NUCB1, TNFRSF1A, RAC2, SRM, AUP1, SZT2, PRODH, SCAMP5, FHOD1, HLA-B, SLC16A3, R3HDM4, ABCC8, GOLGA8A, RABEP1, ALDOA, MGRN1, CIB1, RPL35, LSM7, CYP2A6, PDE4C, E2F4, PTPRZ1, TRIP6, MSTO1, AKAP1, AARS1, RALY, ARHGDIB, ABLIM1, PAFAH1B3, EIF4B, NBL1, ACTR1A, PLPP3, PIGO, RFXANK, HLA-F, CD84, HSPA4L, KDM4D, COQ4, ABHD14A, PKLR, ATP5PD, PAPSS2, H4C4, PEBP1, EPOR, FRMPD4, UPF1, ACOT7, IKZF1, USP5, ANK1, THAP7, FLI1, BCL2L1, BOLA2B, CNTN1, NCBP2, PPP1R3D, TMEM204, RAD54L2, SOX12, SPN, GTF3C2, FKBP1A, VPS41, PAGR1, GOLGA6L4, SWAP70, PML, IFRD2, HNRNPU, APBB2, MCM7, CDC14B, ZKSCAN3, ACTB, PSMB3, SLC24A3, RPS15, NR1D1, BICC1, MYBBP1A, SERPINB6, GALNT1, CAPZB, CTDSPL, MYL6B, APLP2, RTL10, IPPK, PTGDS, TXLNA, TADA3, ESS2, LARP4, SMARCB1, RHD, TGM2, ZPR1, ENO1, NME1-NME2, ALDH5A1, MRPS14, NDST1, FAM120A, CLIP3, RITA1, TROAP, ATP2A3, GFAP, TOR4A, UBXN1, SLC25A28, PLEKHA2, AP1G2, LONP1, PTPRB, LY6E, POLR2F, CAD, ELMO3, PRKCQ, RPL10, ST3GAL4, RPLP0, KRT32, DGCR8, HNRNPM, BST2, IL26, DOK3, SMARCE1, OLIG2, ZNF609, SERF2, NOP56, NF2, ZNF219, C11orf68, NPAS2, SEMA4C, PTPA, MRPL11, KCNK5, BATF3, HK1, CD81, ZNRD2, KCNJ5, ATP6V0E1, PPP5C, EML2, FKBP8, NDST4, SHARPIN, POLR2J2, SLC7A1, COPS7B, CNPY3, YARS1, APMAP, CAPN1, RACK1, HSP90AB1, FGA, POLL, NOP16, HSP90AA1, HADHA, DCAKD, OGFOD3, PPAN, P2RX5, GMPR, MRPS16, NENF, HCFC1, ZNF112

Column: OTT-6-447-S4.xml.xls-t-test_p-value_threshold_0_05-Unnamed_84
Caption: Health. The fold changes of genes that were upregulated in cancer are also reported (**Supplementary Table 4**)  The fold change of genes that were upregulated in cancer
Genes (659): GALNT2, RPL13, RBM5, METTL18, MPP1, MLX, AKT1, LDOC1, NME1, CAPZB, AEBP1, GRHPR, FSCN1, DOK4, ERP29, BCAS3, TPM1, C19orf53, HLA-B, H2AC7, INO80B, RNASE1, CCDC102B, WDR46, IKZF1, SPIN2B, CEACAM21, COX7A2, NRDE2, POLD4, PUF60, CTNNA1, ATG13, TP53I3, PSMA2, VAMP4, THRA, RPL13A, IGF2R, CD84, RETREG2, SPNS1, LAPTM4B, CENPT, BLTP2, EWSR1, RALY, EIF2AK1, UQCR10, AP1B1, DGUOK, HLA-DRB1, ANKRD17, CCDC25, DOHH, HOOK1, TBC1D31, LSM6, AHCYL1, SULT1A4, METTL17, HACL2, FUT8, PSMC5, CPT1A, KCTD2, OAZ1, LYL1, TNFSF10, SNX17, KIAA0040, IQSEC3, BST2, AARS1, UNC13B, DCAKD, SPIN1, TBCD, ARMH3, DDX56, CTDSPL, NDUFA2, MYH9, F2RL1, ZNF395, CPSF4, MINK1, UBA7, EPHB4, HYPK, H1-4, TACO1, XPNPEP1, APOL1, PGS1, AURKAIP1, ARL6IP4, TMEM140, RFX5, EIF4B, H2AC13, RRP1, CDK5, TERF2, H3C4, HDHD3, ARID1A, ANAPC5, ATIC, MRTFA, STOML1, CANX, BANF1, BAG2, MSN, MECOM, ALAD, HSBP1, TIAM2, SELENOW, ARFGAP2, HUWE1, NBR1, NDUFB6, EHMT2, NFE2, MYH10, HLF, TXNIP, BABAM1, ATG9A, USP20, NDUFB7, EIF3B, PNMT, VPS39, SGF29, RBM42, NUP210, SLC52A2, ISG15, RBFOX2, HLA-DRB5, GATA1, LRP10, FOXRED2, UNC45A, ZKSCAN1, LMAN2, EIF3G, SERF2, CPSF7, AGBL5, POLR2H, GMPR, IP6K1, BAHD1, SEMA4C, H2AC8, GCDH, ECH1, RNF31, TOMM22, VCP, MED12, RECQL5, MZT2B, IVD, SCAMP4, HAAO, COMMD4, TIMM10, DCTN1, PHKA2, SPN, CHD4, IGHMBP2, NELFE, MYC, ACOT7, TLK1, C10orf95, MFAP3, CNOT9, PCBP1, STUB1, SF3B5, FAHD2B, TBXAS1, MIF, ACLY, PATZ1, SMARCA4, NME2, LY6E, LEPR, CLN3, MRPL23, THOC6, ORC1, GART, PREB, DDX27, PXMP2, SLC37A4, SDF4, HLA-DRB3, MRPL24, CREBL2, SNURF, SLC12A6, SYNGR2, ZNRD2, CCT3, AARSD1, TRIO, CHL1, ZNF282, YBX3, DUSP3, RAB1B, CGREF1, FBL, IRF3, CD63, CAVIN1, PAX4, TCF3, ARF1, SMARCE1, E2F4, FADD, HSPA1A, DDT, HDLBP, NDUFS8, HLA-DPB1, HEATR1, LRRFIP2, PRDX2, NRBP1, SEC31B, TBC1D13, LAMP1, GAA, MED8, NME4, KXD1, CSNK1E, PSMD4, LDLRAP1, ATP5MF, DHX9, TFCP2, APOM, ICAM2, ADD1, TIMP3, DDAH2, CCND2, PPP1R14B, MAT2A, EIF4EBP2, PLA2G5, ERAL1, AIP, CAD, RNF123, SMARCD1, GIPC2, EGFL7, CHTOP, SLC48A1, RAPGEF2, PSEN1, RAC2, RBM10, SMAD3, PDIA4, KIF22, BOLA2, POU2F1, RPL8, NUDC, ST13, PTOV1, B9D1, SHC1, FBXO28, PBX1, SCD, RRBP1, SLC25A1, NT5DC2, IFT54, QTRT1, STX6, H2BC15, PSAP, KRT13, CSF1, TNK2, MT1HL1, KPNA1, TMED3, GNB2, GADD45GIP1, GNAI2, CCS, TPP1, MCM3AP, REC8, CLU, BTRC, TP53TG3, TNPO2, CDK10, SH2B1, RARS1, TRAP1, HPS5, ITPA, SMC4, CD59, FKBP1A, CYB561, CAST, SENP3, KLHL12, NDC1, NDUFB8, CHRM3, ABCC5, CPQ, COX5B, TGFB1, CFH, VRK3, EVL, RPL18, PAK4, FARSA, VILL, PWP2, TECR, H4C8, RAB14, ATP6V0E1, TM9SF4, ZMYND11, PBXIP1, GNB1, APBB2, BAG1, SEPHS1, DHFR, PELP1, PEX16, DNAH2, RTF2, HIRIP3, CCNL2, RPS15, SLC30A4, CISH, PILRB, AZGP1, CPNE1, ACTR1A, VAPB, NOP56, ZNF146, PCMT1, GAPDH, PMVK, DNAJC17, CASP2, AFDN, EIF3I, GTF2F1, TESPA1, OAS2, PSMB2, LIMCH1, PRMT1, HMGN4, POMP, RSL1D1, ATP6V0D1, HSPA1B, FLOT1, HEMK2, TMCO6, NME1-NME2, DDX23, KCNA2, RPA1, FIS1, UPF1, TMEM177, ELOB, APOC1, TFPT, BOLA2B, RPLP0, EPOR, SPTLC2, FLOT2, MIPEP, IMP3, VPS28, S100A6, REEP4, CPSF1, MAN2A2, EIF2S3, CTSB, RNF187, PIP4K2B, ITGA2B, POLR2F, EGLN3, ATP5IF1, ADSL, PDE6D, SQLE, DNPH1, TIMM9, NHP2, NBL1, SLC27A5, RHBDD3, GLYR1, KHSRP, UBA1, FADS2, RCC1L, OXLD1, SPIN2A, SNUPN, SPTBN2, AKIP1, IK, NENF, ACP5, LUC7L, H1-3, AP2M1, PIM1, MAP7D1, G6PC3, RNF220, TP53TG3B, MPL, COA4, KPNB1, ETAA1, SF3B3, UBL5, C7orf25, ARHGEF11, TAF4, CHPF2, SNRPN, HERC6, RAD23A, NSD2, ZNF717, DHODH, MAP4K2, NDUFV1, PRUNE1, IDH3G, VWF, HMBS, ANTKMT, LAT, COX4I1, CALM3, JRK, PSMB3, ACOX1, C1orf174, USP11, CXXC1, MRPS11, RPS8, TFR2, SLC7A1, GPKOW, APMAP, PIR, PSMD3, MAGED2, SEC24C, ALDOA, TBC1D10B, TRAK1, PDCD6, FCGRT, PSMC3, PPIB, NDUFA13, C11orf68, TLE5, PRKCSH, GLRX5, HEXIM1, UBE3B, KAZN, MLEC, SRSF5, SDHB, MYL4, EDF1, C4B, NSD1, PGAP3, ACTB, SEC11A, NDUFC2, RCC1, ADGRG1, ACAA2, DNAJC9, FTL, CYB5B, SULT1A3, NECAP2, MACO1, HLA-DRB4, BICRAL, CD151, PFDN5, ZFP36L2, ARL2, ATP5MC1, SNAP29, SEMA4D, URM1, TOMM40, ICAM3, SNX19, FZR1, MYCT1, BRMS1, FAHD2A, EIF3K, DNPEP, MAPRE3, SEC61A1, RHOC, FEN1, EXOSC4, VPS35L, RPS9, MPV17, CST3, FAU, TUBA1B, SYT13, MAZ, CCT7, CIAO1, PHB1, KAT6A, RHD, KLF1, SNRPB2, PKN1, HCFC1, BTN3A1, SRM, SMARCC1, SIVA1, PRPF19, RABGAP1, RMND5B, C4A, HMGA1, ARAP1, NRSN2, SNRNP70, MTMR9, LMNB2, RAD51D, NEDD8, CUEDC2, RPL29, ZPR1, UMPS, GLG1, PACS1, H1-0, TUBA1C, BCAP31, CPT2, STXBP1, DDX41, DUT, TBC1D5, DIAPH1, SARDH, FXR2, HNRNPA0, DPM2, ZNHIT1, EIF2B4, DRAP1, PCK1, MLC1, TPD52L2, TUBB, RANGRF, OLIG2, SSNA1, KNOP1, ARHGAP22, SMARCC2, MYDGF, MCM5, TRMT1, APLP2, ZER1, GRTP1, UBE2L3, TCP11L1, WIPI2, ATP6V1C1, P2RX5, BUB3, NAGK, ERCC6L, DNASE2, CD40, CD2BP2, RPL28, STX16, AGO2, NR1D1, SPON1, MBNL2, PSMD1, SET, PRPF6, SULT1A1, COX17, SLC39A1, LDB1, CDC42EP4, GSTP1, STXBP6, VPS53, ARPC4, EEF1D, CIZ1, AP2B1, LYN, CSRP1

Column: OTT-6-447-S4.xml.xls-t-test_p-value_threshold_0_05-Unnamed_86
Caption: Health. The fold changes of genes that were upregulated in cancer are also reported (**Supplementary Table 4**)  The fold change of genes that were upregulated in cancer
Genes (760): STAT1, EPOR, FOLH1, CD44, TMEM156, PDLIM1, PALS1, PHF1, HOXA10, DPT, OAT, SYNCRIP, UBE2A, TRIM14, MCUR1, THAP12, RNF130, KYNU, SSX2IP, RPS27L, PAIP1, MUC1, CYP3A5, WRNIP1, C10orf88, RPL31, APOOL, MYOM1, AP3S1, ATG5, ASAH1, C1orf50, CCNE1, GANAB, RPN2, TFAM, ZNF14, AUNIP, UBXN2B, FAM8A1, UBE2D3, PITPNB, DPYSL4, SLC16A1, TAF10, DAD1, SRD5A1, SNX11, NPIPB3, TXN, FYB1, PUS7L, RNF11, CSTF2T, DSTN, DDX24, SEC31A, ZNF468, RAB33B, ANAPC5, POU2F2, PNO1, SNX3, KCND3, TMOD1, TBPL1, DNAJC8, ELP1, RLIG1, TFG, AP1G1, CYLD, RABL6, APMAP, ZNF329, PRPF40A, ATP5MJ, ENTREP3, STUM, CASC3, TMEM38B, DUSP3, CDC42, CCT2, SAP18, CLP1, RRP1B, NPM1, ZNF410, GALNT10, MYH10, AIF1, MYO7A, LSM5, WAS, ZCCHC2, SSR1, NETO2, MAPK8IP3, NUP98, RGS10, NENF, DUT, USP48, USP14, CUL2, PCGF1, ATP5PD, NET1, UBE2E1, SAV1, DDAH1, LGALS8, XPNPEP1, TRAPPC3, PRKAR2B, DDX10, RPS27A, MNT, NOMO3, COX5A, OSBPL8, PTGES3, TMEM185B, ZC3H15, SAMHD1, SERP1, WDR1, LAPTM4B, MERTK, SUPT7L, E2F6, TMEM45A, SOCS5, ABHD4, SLC39A8, ETF1, DENND10, BBS9, SUB1, PTP4A2, TRIM13, CYP51A1, HOMER2, SLC39A4, ELK4, UGGT1, ITPR2, ATP5F1E, CORO1C, SRI, TFPI, NUFIP1, ABCC10, RPL32, PDE5A, JAM3, ASTN2, CYB5R3, KYAT3, VPS13B, CCDC59, ADNP2, PKIA, PSME4, EXOG, COX16, USPL1, FCER1A, DLGAP1, CCPG1, SERPINB1, NUDT15, VCPKMT, ART4, PAICS, TSR1, PARVB, NBN, YARS1, CMC4, CBLB, TCEAL9, PDE3B, SEC24D, TMED10, NPIPB15, SNRNP27, MEST, SCCPDH, RSU1, KPNA1, HSD17B11, PCNP, ZNF443, SMIM7, FUT1, COBLL1, MORF4L2, GGNBP2, TOR1AIP1, MED8, TAF9, SLITRK5, SCAMP1, EIF1AX, MRPS10, POLDIP2, BBS10, KHSRP, RPL10, RIPK2, FAS, CYCS, UBAP1, GTF2H1, LSM1, RBMX, PRDX4, EBAG9, TPP1, FHL3, EXT2, ASPH, MRPL35, TMEM164, MAP1A, GP1BA, ATP5PO, IFIH1, ZNF45, H2AZ2, NXF3, FAM162A, EFS, CYTL1, BAZ1A, GOLGA6L9, EBNA1BP2, ACTN1, NDUFS5, XRCC4, TFRC, STAM, PRDM4, NCOA1, RNF187, PPIF, EI24, UAP1, ROPN1B, VPS13C, COX11, EIF4G2, CANX, RHCE, MTHFD1, TRAF6, PUS7, ANK1, ZNF141, ANXA4, IFIT5, MATR3, RTN1, SIGMAR1, KANSL2, GRWD1, ZNF267, GSTK1, QKI, HNRNPU, RNF114, RTN2, SOCS3, ELF4, IGF2BP3, SAMD4A, U2AF2, PAPOLA, MANBA, TLK1, PDHA1, TRAF3, KIF20B, LRFN3, SH3GLB1, PTX3, ZNF557, CUBN, VPS33B, C6orf120, SMC5, ITGB6, ALOX12, ITGA2B, CRYM, SHLD2, LAMP2, HADH, COCH, GOLGA7, KDM3A, RPL23A, UFM1, DERL1, GSTM1, C5orf22, PPID, MAST4, RAB27B, RRAD, CKLF, LIN7C, GAD2, RUNX2, AP2B1, TIMM8A, ATP2B1, VAMP3, ZNF304, B4GALT5, HSD17B12, DDX18, DTL, CLTA, KLHL7, SLCO2B1, PTPRA, MTO1, PNRC2, TBC1D13, CD226, ENDOD1, GTPBP8, BLZF1, ACSL3, EMC3, CDV3, SUMO1, CAV2, GOSR2, RALA, CDC42BPA, STOM, MAPK14, SREBF1, GNAS, RAB3B, LCP2, ESYT1, ZNF473, PLAGL2, BID, NOP14, KLK3, TMCO1, PSMC2, TSHR, ANXA1, ZNF574, VAMP7, HMGN3, COPS2, DIS3, CSNK2A1, UQCRC2, NECAP1, GCLC, UTP3, ADAM10, LY75, YES1, EIF1B, CCND2, SLC30A1, ADAR, ASNSD1, EGR4, VDR, CCNG1, TSPAN31, FEZ1, SORD, GAD1, NSDHL, TOP1, RFK, PEX14, CYP2C8, TMED5, TRAPPC4, ITM2A, NME8, TNIP2, EIF5, COPS8, SUMO3, SLC5A12, SULT1B1, CDC40, GOLGA8H, GALNT1, ABHD5, PABPC1, TIPRL, PFDN4, UBE3B, POLR2G, STEAP3, OTUD4, URI1, ZNF432, MFAP3L, PGRMC1, SLC39A14, UCHL3, SYT2, MSMO1, SCD, TBX19, GMNN, TUBB2A, SH3BP5, ISCA1, YWHAZ, IL11, SLAMF8, CGRRF1, ITGB3, GTF3C2, LTBP1, PKP2, ZBTB11, CREG1, CD58, RAB4A, FASTKD3, DOLK, ARF3, MOB1A, OSBPL9, NAT1, CLEC1B, TFE3, PF4, RHD, ANKRD49, RBMS1, SEPTIN11, TBL2, MRPS35, MAPK6, CYP2B6, RPS13, CUL5, UBE2E3, AIRIM, HSP90AA1, ZNF518A, NUMB, IFT38, DUSP14, GLRB, B3GNT4, TFB2M, HBD, SSH3, BOLA2, SLC24A3, VTI1B, TTK, RAB5IF, MTERF3, NXT2, ZNF281, GP6, PYGL, UBA52, CMTM6, STAT5B, KARS1, G3BP1, TTC38, FHL2, KLHL21, MAP2K5, MTERF1, NDUFC1, CSRNP2, CYP2C18, TNPO2, CAT, MTRR, DYNLL1, ARMCX6, GALNT12, RAB13, DDI2, MMP10, ARHGAP24, RBM25, LANCL2, HCRTR1, RCL1, FKBP1B, MTMR2, AHR, BAG5, MC2R, COMMD9, SLC7A8, TGFB1I1, CXCL11, KCNAB2, RNF139, TENT5A, NUCB2, PRKACB, CSTF1, WIPF1, FAM222B, RMND5A, NIPA2, SUMO2, DNAJB9, CLEC2B, GSPT1, KIAA0513, CLDN11, LXN, TCEAL4, AHSP, ANP32B, CD302, CFLAR, HSD3B1, HDAC2, ABRAXAS2, PROS1, NUP54, BEX1, TMEM184C, HAUS6, RUSC1, NAP1L3, ZBED8, F13A1, PIP4K2C, ZNF35, FKBP10, TOMM6, BZW1, PSTPIP2, TFR2, MED21, TMEM9B, YLPM1, AMPD2, GYG1, RWDD3, SNX19, MRPL9, ZNF207, NIPSNAP2, IPO5, HBB, GNS, PLEK, TRAF3IP2, DNAJC15, SPDEF, PLOD2, DKC1, RPL39, UBN1, PPP6C, PTPN2, ST6GAL1, LAT, YME1L1, SP100, ARPC3, VWA5A, MUL1, RPL26, ZMYM4, SELPLG, GORASP1, UGDH, USP46, LSS, RBM47, TMEM97, MRPS33, DIAPH1, ARHGEF9, KIR3DL1, NRDC, LY6E, C1orf54, STAT4, WTAP, UBE2L3, EIF2AK2, CALM3, PRICKLE4, KATNB1, PTAFR, ZNF134, ATP2C1, XK, LDB1, LEPR, PNN, IRAK1, PAQR3, FBXO7, CLCN4, TTC28, CFH, API5, EIF3L, MDH2, KLHL18, NOP10, DIDO1, HDGFL3, SRRT, RFC3, NR1I3, SON, WDR33, CHCHD7, RAE1, HIGD1A, IMPACT, UQCRB, ATMIN, CAPZA1, CARS1, ATP2B2, RPRD2, PUS3, KCNK5, PHACTR2, COPS7A, KLHL2, ITGB1, PPBP, ADGRG1, RPL17, ATP1B4, SCGB1A1, SPCS3, MAD2L1BP, KRAS, WDR5B, DARS1, HOXA9, FASTKD5, NOMO2, DGKI, HNRNPDL, PRRC2C, PPRC1, GORASP2, ST13, ATP5ME, TPI1, CHMP2B, RPL10A, RNF32, GTF3A, FERMT1, NIBAN1, EIF4B, RNF10, SAR1A, AP4E1, EAF2, TXNDC9, NOMO1, PCIF1, IDS, RRP15, GBP2, BNIP3, UROD, UBE2D1, TCP1, BZW2, MYCN, VRK2, ATF4, ZFR, VCL, RETREG2, CAP2, RPL37, TIMM17A, CYP3A4, ZNF184, XKR8, NFAT5, ICAM5, HPSE, BRAP, DECR2, SDC4, CXCL5, LYN, PDLIM5, CYP1A2, IDE, FGFR3, DRC4, MAN2B2, PRKAB2, CMC2, MICAL2, DAZAP2, PSMD12, SBNO1, HERC6, SPNS1, DNAJC9, SRD5A3, CD84, ZNF552, PTGIR, SLC25A46, SRP19, LRRC8B, ST7, B3GALNT1, DUSP7, ERP44, WDR41, CELSR3, UBE2D4, TARS1, FAF2, BLVRB, CELF3, NRGN, IFI44, KAT7, RANBP6, URB1, CSDE1, CCT8, RNASEH1, DLAT, BAG4, RAB38, LRPPRC, U2SURP, ATP6AP2, ACTR3

Column: OTT-6-447-S4.xml.xls-t-test_p-value_threshold_0_05-Unnamed_100
Caption: Health. The fold changes of genes that were upregulated in cancer are also reported (**Supplementary Table 4**)  The fold change of genes that were upregulated in cancer
Genes (1482): LRRC37A3, DGKA, PCF11, VWF, CSNK1A1, SAP30L, PARD3, RASGRP3, PIK3CB, SLC35A4, TFG, E2F3, VAPA, LRP11, IGFBP7, RNF187, IFI27, TTC13, ZNF34, DLAT, CTNNA1, WDR54, PLCE1, ANKHD1, KANSL3, IFI6, DOCK9, ANAPC4, NDUFS5, AGRN, NT5C3A, ZMIZ2, TULP4, RBM14, NUP42, DYRK1A, MSH3, LIAT1, GALNT11, TMEM219, RO60, U2AF2, OAS3, TBX19, TMOD3, BBLN, CDC27, FZD3, SH3KBP1, C2orf69, SQSTM1, AGPAT3, UBE3B, MRM2, JRKL, TMEM62, MARVELD3, DCAF7, UBR5, SNW1, PDCD5, NEK2, HNRNPA1L2, HERC2, ZNF320, FAM53B, FAF1, SMARCA4, USP19, KCTD2, GNL3L, DUT, YTHDF3, AP4B1, AAK1, HMGN4, CMPK2, CS, SCAF11, AKIP1, STK24, GNPTAB, STARD7, SPG11, SRXN1, OXLD1, YTHDC2, BICD1, EEA1, EIF4ENIF1, TP53INP2, TTLL1, RMDN1, CIZ1, CEP295, COP1, LRBA, TRMT6, PPM1G, NAT10, MAP4, F11R, GNB1, EID2, PDHA1, SRPK1, STX18, USP21, NCAPG, RBM22, MDM2, PPDPF, VPS8, HNRNPA1, CSNK1G1, CMIP, LGALS3BP, FOXK2, CLSTN3, BIN1, TDRD7, SIMC1, ZNF862, ABL2, SLC30A4, C6orf136, SET, UXS1, FBLIM1, ANKRD17, AURKA, ZNF142, CROT, ATP6V1H, ITGA5, ZBTB1, PARP12, SEC24C, VGLL4, ACTMAP, DHX33, CNOT6, CCL18, TUG1, ANKHD1-EIF4EBP3, SLC4A1AP, IPO13, TSHZ2, TAOK3, POLD3, B2M, ZNF792, CNOT11, MATR3, SCRN2, ARL2, NCOA6, OGFR, CTCF, TPI1, NAA16, HMMR, BAG6, NFE2L1, EIF2AK1, EVA1B, TICAM2, NPLOC4, TESK1, HP1BP3, SLC12A7, TJP1, ABCA7, UHRF2, RC3H2, SMAP2, SMOC2, NPC1, TCAF1, PPIP5K1, CUL7, CEBPZ, HSPA4, QSOX2, IP6K2, NCOA2, SFN, MED29, SLC18B1, WNK1, LIN37, SLC35H1, SNUPN, RBM27, PLCG1, SHQ1, CLPTM1, PTPRG, ANKIB1, VPS13D, MMP2, PCSK7, ISCU, ZNF526, DCTN4, GSK3B, GTF3C1, CDC42BPB, ZNF148, NEK8, AP3M2, CRYBG3, DLG5, ARHGEF17, ZMYM2, SH3BP4, MORC4, SIPA1L1, DYRK2, CACTIN, UBE2C, TAF1D, SLC38A6, ZSCAN29, ZBTB35, PARP14, OGFOD1, B3GALNT2, SMYD3, STAU1, MRAS, CCT3, SHISA5, SULT2A1, USP42, ARF1, ZSWIM1, GNL2, PHF20L1, DNAJC2, SMARCC2, TRIM39, DRAP1, MOB3B, YWHAB, C10orf88, TMEM167A, TNFAIP8, CELSR3, PSEN2, RNF10, KIF13A, KIF4A, RUVBL2, LRRC69, CSNK1D, ZNF207, HEATR6, IMMP2L, NEO1, TMEM161B, POLR3A, NEK1, PABPN1, ATP13A1, KIF14, SDAD1, HIP1, PARP8, DNM1L, RRP1B, VAMP1, SHROOM1, ZNF362, CDKN2C, RPS4Y1, POFUT2, TIGD1, RRBP1, ZFTRAF1, TTC7A, GCN1, TRIM22, PBXIP1, ARHGAP27, PRR11, SFRP4, DROSHA, TP53I3, CASP8, VPS33B, RBCK1, LPP, FUT8, ADAM10, RAB4B, LRRC37B, SLC38A9, PIP4P2, CXorf38, FBXL17, DIPK1B, SLF2, TAP2, CANT1, KPNA4, FHIP1B, MDK, BIRC6, MTIF2, H3-3A, SLC37A3, ZNF281, USP9Y, CNOT2, TSLIG3A, HLA-DMA, ANKRD29, CKAP5, RAPGEF6, PSPH, NPNT, HERC5, PABPC1, SLC35G2, HNRNPU, CNP, OXCT1, WTAP, NHSL3, TMCO1, CTBP1, ETFB, IFIT2, THEM4, TTLL3, NKRF, BICC1, SRPK2, YWHAG, POMT2, RABGAP1, UBE3C, THOC1, HGS, GLA, SUPV3L1, DENND10, APOE, WASHC2C, UBE2D2, CEP68, MFSD6, ABTB1, EIF2S3, ABLIM1, ZMYM3, N4BP1, IWS1, GPR158, CYSTM1, POLR2A, TOP1, NRF1, CHD6, SLC52A2, KPNA2, JAG2, OTUD5, SLAMF8, HNRNPL, CDK18, OFD1, CLTB, OPN3, IRS1, PRKDC, YY1AP1, BATF2, HMGXB3, PUS7, AMMECR1, RUFY3, TRIM11, SLC16A11, ENAH, GPI, RAB11FIP4, C11orf68, CLEC14A, ESRRA, OAS2, HTATSF1, IRF9, TLK2, WDPCP, ERO1A, VOPP1, DCAF12, EPS15, PPP2CA, PRR3, BCAM, ZNF766, HIGD2A, PRR14L, ATP6V0E1, CDK12, USP36, SLC16A1, PWP1, PRDM2, BRCC3, ADCY3, RSRP1, SEMA4G, ZFC3H1, SEC31A, RPS6KC1, SP100, PEDS1, NAV2, SHTN1, WASHC2A, MYH10, PIGT, MKRN1, ERBIN, TRMT13, THBS2, SMIM7, H2AX, CALCOCO2, CDC25B, BTN3A1, ATAD2, APC, PAK2, IFIH1, ZBTB3, CMTR1, TOP2A, SHANK2, PRKCSH, PPP4R1, ULK3, ACVRL1, WNK3, PA2G4, TRAFD1, EIF5B, ATN1, AIDA, ADAM19, BUB3, CDT1, TAP1, DPP3, PRKAB1, NCSTN, IFIT1, GPR155, GAK, C6orf62, LRRC8D, SATB2, ATR, TOR1AIP2, NAV3, MVB12A, TCTN3, MTMR1, MYBL1, ELOVL1, PDE7A, SMG7, ZNF532, ADPGK, ATP6V0A1, CDAN1, AVL9, CAMLG, ATP13A3, MYOF, PHF14, PACS1, AMBRA1, GPBP1, NGLY1, GIMAP1, TRAF3, EXOC6B, RELA, ZFYVE9, CCM2, UBE2H, TMEM119, GON4L, AREL1, TCERG1, CKAP2, ARIH2, SCFD2, CAST, VPS16, C3orf70, EDF1, CD99, FLVCR1, BMI1, MARCHF6, PLA2G4C, AKAP10, DSCC1, ZNF562, UBE2A, CASK, PAQR7, MBOAT7, QTMAN, CD200, HPS1, IFIT5, STC1, CPTP, EIF3B, MTHFSD, DENND5A, SETD2, PDGFA, HFE, ATOX1, FAM78A, TRIM14, COX17, POU2F2, APOBEC3C, PPP2R5D, ZDHHC18, PLEKHA5, BCAP31, SYMPK, PSMG3, ZNF746, HIF1AN, SOX13, RGP1, SPATS2, DTX3L, USP34, MAN1B1, BICD2, CTSD, UBAP2, LAMP2, XPO1, DVL3, LASP1, ZC3HAV1, CLCN7, CCT6A, TRIM33, OPTN, GGPS1, HRAS, TASOR, IFFO1, SEPTIN9, AGAP3, RTL8C, QTGAL, ZNF286A, ZKSCAN5, EIF1AD, ITGB5, EDC3, SAMD9, CHPF2, RRAGC, OBSL1, PIGR, RNPC3, MIF4GD, NLK, CTSA, ZNF12, GOLM1, CPD, PPP1R12A, PLAT, NBPF1, MND1, UBE3A, SMCR8, MMP14, BACE2, GDI1, LYPLA2, CLIP4, BCCIP, RHOBTB3, PTPDC1, CDC42SE2, CNPPD1, DNAAF5, C9orf78, PSEN1, SLC25A44, CTAGE4, OTUD4, GOLGA2, CDC42BPA, ENTPD5, SOS1, PABIR2, PSPC1, CAP2, WDR13, PLPPR2, CTSK, COL4A4, ANKRD9, DCAF15, CENPF, MICB, MRPS25, CELF6, ZNF101, SART1, SLU7, DYNC1H1, MAP1B, SEPTIN6, CDCA4, CUX1, TRIM26, HSPBAP1, MAP3K11, CD74, BCL11A, NIN, SEPTIN8, SPOP, CCAR1, MAP4K4, LARP4B, PCDHB14, RETREG2, ERGIC1, RBM17, FTL, ZNF521, RAB3GAP2, ZNF282, RAD23B, ROBO1, NCOA3, RBM12B, TNPO3, ANAPC7, ITM2B, CCDC97, CNOT4, LOC728743, SLC22A5, ENTPD1, CAPNS1, FBN1, TRAF5, CDIP1, CBLL1, BST2, USB1, RABGAP1L, ITGBL1, NCKIPSD, UBQLN4, TCOF1, GIT2, GALNT1, CDH6, ATF6, NSD1, PPHLN1, TIE1, RAD17, EIF4E2, ATP2C1, MAP3K5, CHD1L, DDX60, BTN2A2, ADGRG1, PPME1, ANXA7, NIPBL, DNMT3A, UNC45A, VPS13C, APOL2, GAB2, TRIM38, PRCC, TMEM92, PKN2, COL4A1, TTL, PDS5B, MANEAL, AKR1C3, ARFGAP1, GLS, MID1, TBCE, IL3RA, PIP4K2C, HERC6, BMPR1A, PRRC2C, FAHD2A, YLPM1, RNF31, VASH2, RTP4, NUFIP2, PANK2, DCDC2, CNOT9, TRMT1, KPNA6, NFKB2, BRWD1, RGS10, PNKD, CHD4, NAA10, EFR3A, POLR2B, ATP6AP1, ZBTB24, SLC26A6, UBE2V1, BCORL1, TMEM267, TOMM70, XAF1, CTAGE15, AP2B1, ZEB1, TIMM23, MYPOP, PPIA, PIK3R3, C6orf47, RPTOR, VPS13B, MAPK1IP1L, ATP10A, TAPBP, HSP90AA1, CCDC93, TMEM98, CPSF7, SON, PCGF5, MOSPD1, GPRC5B, SLC9A6, YEATS2, PTPN2, SLC38A1, NFAT5, CMTM7, SACK1H, KDM3A, ADCK2, ZFP62, LAMP1, SOWAHA, BRAP, FIG4, MACROH2A1, FKBP1A, RP9, MTR, PHF20, VPS45, MTERF3, NDRG3, STAT2, SCPEP1, NELFCD, ACSL4, PIGC, DTNA, KDM5D, PGLS, ETV6, UBAP2L, CDH11, SEC22C, SETBP1, HEY1, IGSF3, TCHP, CCDC91, LDB1, LRIG2, AHCTF1, BAP1, CEP85, UBN1, IRF3, MSL1, TRPS1, ABI2, GNB5, TRAPPC9, AARS2, PLEKHH1, DNAJC24, CRYZL1, AATF, AMY2B, ZNF710, IFI16, ZNF322, RSKR, PAPOLA, EFEMP1, TMEM41A, DPY19L3, UBTF, LRRC1, ICE1, DNAJC6, PIAS1, CEP41, RTL10, TRAPPC10, HERC4, LMF1, RALBP1, SNRNP35, CALHM2, CEP350, MORC2, MARK4, TUBB4B, DRC8, DHX34, BTN2A1, PATJ, AGK, EFHC1, MADD, RILPL1, NEDD4L, WIPI2, IPO9, C2CD3, COL18A1, NLRC5, FNBP1, CCL15, INTS1, PGAP2, TXNIP, PURA, VPS54, SLC39A10, KLHL22, TMED7-TICAM2, SOX9, SIPA1L3, REPIN1, INTS3, HLA-A, ZC3H3, FTSJ3, CDKN2B, MCUB, PPP6R1, CERS5, TBC1D13, ADCK1, H2AJ, STK4, EIF2AK2, GPSM1, HOXA13, APOA2, CSPP1, SAFB2, RFWD3, GAL3ST4, RNF213, CCM2L, MAP2, FGD1, HLA-C, AKAP13, EPSTI1, GNAS, UBA7, ZNRF1, HNRNPK, HMGN1, SLC75A1, KDELR1, NOP56, NBR1, DAPK3, C1orf216, CLTCL1, ITPK1, SPAST, TRIM31, PHF11, MYBBP1A, TMEM59, SLC6A6, COPS7B, COL4A2, PYGO2, HARS1, FAM133B, TALDO1, RASGRF2, EIF3A, PMEPA1, MYG1, TEAD1, RIPOR1, ATP6V1C1, CAP1, PPP1R35, NLN, FRG1, LARP1, ATRN, MARVELD2, PRKD2, RNF34, TSLIG3C, HCCS, PRPF6, FAM169A, BCL2, BRD9, KMT2E, AP4E1, NUDCD3, COMMD4, VPS52, ITGA6, ARHGAP35, ATRX, RAD21, PACS2, THOC2, CD47, MTMR14, OTUD6B, RFX5, KPNB1, FANCF, NDUFB8, ELMO2, ADPRS, NUB1, HNRNPA2B1, PTCD3, ZNF264, TM4SF5, ASH1L, RBM15, RLIM, SLC35G1, SEC16B, NDUFS8, ANXA11, ZBED3, PLAG1, KDM3B, DIP2A, WDR43, ATG12, PTOV1, CDPF1, BBX, FCHO2, FAT1, SVIP, G6PC3, RGS8, ATP9B, ZNF200, BTBD7, THSD1, CHD7, ZNF182, PIEZO2, COG2, SMAD4, DDHD1, DDX3Y, PSAP, ZNF410, CTAGE9, SEPTIN11, RECQL4, FOXP1, GOLGA6L4, STMN1, SLC35E1, GATAD2A, LOXL2, ZFYVE26, CDHR5, C17orf58, ZNF805, EIF4G3, DCP1A, SLFN5, GANC, CCND3, MYO18A, RASAL2, BRMS1, MED12, PTCD1, ARID1B, APOBEC3B, SLC26A2, RIOX2, CDC42SE1, ERCC1, SETDB1, FHDC1, DHX30, TATDN2, ERMP1, DDX60L, DENR, EZH2, LAMP3, SNRPA, ZNF609, FAM193A, FAM234A, AQR, LRPPRC, ITSN1, NPTN, SRGAP1, ARHGDIA, MYO1C, JADE2, SFXN4, MTPAP, SAMHD1, DDX49, NDUFA3, PCBP4, DSTYK, SUN1, GRINA, RPL17, RIC8A, PSMB9, TTF2, ETV7, GMPS, IFI44, JARID2, PRP4K, TMSB10, ZNF302, NECAB3, RACGAP1, AFTPH, NR6A1, CHN1, ARID2, UHMK1, URGCP, ENTPD6, NUP133, PPOX, WWP2, TRIM21, CCNA2, ZNF581, TAX1BP1, KLHL23, ADD1, BLVRA, KHDC4, METTL3, TGM3, GABBR1, URB1, TECPR1, ATP5F1C, IDI1, DLGAP4, HLA-DRB4, RAD1, SPA17, ZNF398, GRB2, RNPEPL1, TADA2B, FDXR, AMPD2, AAR2, SLC15A3, PDK1, MED25, ATXN3, OGA, SOX12, SKP1, DGLUCY, TRIM52, CFAP97, ONECUT2, MYO6, STAU2, NRAS, MAGI1, ZNF623, MXRA8, HAPLN3, TRAPPC14, FANCD2, IPO7, ABI1, IFI27L1, ARMC8, RICTOR, SAP130, VSIG10, VPS11, RUBCN, ARID4B, INPP4A, CARD8, DDX6, APP, NFIB, SEL1L3, CAMKK2, RPL10, RASSF4, CCHCR1, PORCN, TRIM25, PTGDS, RRM2B, ASXL2, TMEM200A, CCNK, PHF6, PRKRIP1, ERAP2, WIPF2, FAM222B, PEBP1, POLR1G, ATXN1, PABPC3, NSUN5, HARS2, DENND6A, DDX41, MGAT4A, DCTN2, TNRC6B, NCK1, HLA-B, GDPD5, EHD4, OTUB1, TMUB2, ETV5, ACTB, AGPAT1, PPIL3, USP33, SF3A3, SPPL3, ZBTB33, RBPMS2, TEX264, PSME2, KLHL7, HKDC1, NUP214, PDCD2, UBE2Z, SMS, ADAM28, GPR176, MAX, CAPG, TCF4, ATP6V1F, PFKFB2, ELOVL2, GNAZ, VANGL1, PARN, CDKN2A, SLC25A30, MEA1, CLK1, USP11, PLVAP, SECISBP2L, WASL, MPZL1, YTHDF1, KCTD6, TMEM245, CASP2, FOXP4, TASOR2, ALMS1, IL32, ARMC1, ABCC10, NIPAL2, RBMX, GM2A, ALDOA, NOL3, CDK16, IFI44L, RIN3, DCAF1, CTAGE8, CENPL, LNPEP, ZNF24, GPX3, IRF7, DPP8, ISG15, TARBP1, TRIP6, GBF1, SPTBN1, CHMP1A, PAF1, HLA-E, PTTG1, NOP2, TTC17, WFS1, SORT1, ZNF384, SLC25A28, PTMA, PSME1, RNPEP, TYMP, TSNAX, NAV1, USP14, UTRN, SUMO2, COPG1, COL1A2, SLC35D2, HLA-F, FAM219B, ACBD6, THY1, RBM42, TNFRSF10A, CUTA, DUSP8, PARP10, RNF216, PTBP3, IL1A, CD34, LRRC14, PLOD3, WASHC4, ASPM, MLH3, LUC7L3, NOL4L, MYSM1, RAB10, LANCL2, TXNRD1, AAGAB, MAP1A, PCNX3, ZNFX1, RRP9, TPP1, YTHDC1, CCDC61, CLIC5, GLYR1, SPEN, TGIF2, GTF2I, GSR, LGALS4, CCDC107, MYL12B, SAMD9L, NUMA1, ZSCAN25, ATP1B1, VWA8, TAOK1, SLC38A7, SP110, AKR1B10, JADE1, FAM50A, DPH2, NKIRAS2, G3BP1, TPR, R3HDM1, NAPB, SPTAN1, BRD3, RBM10, TMEM181, ADA2, ASB7, SPOUT1, FAM199X, SS18, DDX52, PIGG, LAMA2, SNAPC4, H2BC12, LOXL1, ABCC5, DDX27, STAT1, MYLIP, POLRMT, MX1, KRTCAP2, VSIG10L, ACLY, ZNF337, DHRS11, PTPN14, MPHOSPH9, NICN1, GALNT10, BPTF, DPH7, SERINC3, HSPB1, ZMAT3, ZNF618, TIMM9, DDX24, FBXO6, RETREG3, ATP6V0A2, STRADA, DGKQ, CHD8, YTHDF2, ATG13, RAC1, TBC1D22B, ABCB1, ZSCAN9, OGT, AKAP1, BCLAF3, PEDS1-UBE2V1, SLC39A11, LINS1, UBLCP1, MOXD1, TET3, LTN1, FNIP1, GPATCH2, OSBPL3, KNSTRN, GPC3, CBLB, ZNF263, CYTH1, USP48, CELF2, DAG1, IRF5, SMARCAL1, HTATIP2, PML, HOXB7, KDM5B, BRD2, ABCF2, PIP5K1A, ACTR1A, LAMA4, USP20, STK38L, CLCN2, RBM26, GSN, STX16, SNX6, HLA-G, SDC1, CTSC, VPS13A, CYP2R1, RALGAPB, RHNO1, SUPT5H, MAU2, UBD, CCDC34, PFKM, STRBP, PECAM1, TNIP1, CFL1, SUPT6H, CKS2, NIPSNAP2, GNS, COA7, PELP1, RCC2, NARS1, POR, COL5A1, KLHL12, SPRR3, CDK19, MED19, GBP4, SMARCC1, SYNRG, ZDHHC24, DCAF16, PEAK1, PDPR, TBCC, EXOC4, ADAR, MDH1, ABCF3, COL1A1, EP400, PAQR4, TRIM28, OAS1, NEK3, COL5A2, ATP5F1E, MAP2K5, WDR26, PSMB10, TUBGCP4, APBB3, TRIO, NDFIP1, ARHGAP17, RNF25
